Paper: PMC4518310
Source: Rummagene, which extracts columns of genes from supplementary tables. Genes are given as human symbols even where the study used another organism, and not in the table's order.

Column: ncomms8754-s1.pdf-0-CCDC63
Caption: Supplementary InformationSupplementary Figures 1-12, Supplementary Tables 1-7 and Supplementary Note 1
Genes (7): ALDH2, ACAD10, CCDC63, CUX2, HNF1A, BRAP, KSR2
